Gene lists read by software from the paper's tables and supplementary files (Rummagene). Names were converted to human gene symbols, whatever the organism studied; row order is not kept.

Genes (9): GAS7, S100A8, NECAB1, TXN, SPRY1, IL18R1, OLAH, ST6GALNAC3, CNIH4
Column: 15010_2024_2318_MOESM1_ESM.docx-0-Turquoise

Genes (10): ATP5F1E, TPT1, UQCR11, PET100, GTPBP10, CBX3, BIRC2, NDUFB1, ATP5MJ, UBL5
Column: 15010_2024_2318_MOESM1_ESM.docx-0-Red

Genes (17): DNPH1, CCL5, FGFBP2, DGCR6L, SGF29, CISD3, PLEKHO1, PNKD, CORO1B, GSTP1, GZMB, CD99, EIF2B3, GZMH, HLA-DPB1, EXOSC8, HLA-DPA1
Column: 15010_2024_2318_MOESM1_ESM.docx-2-Gene_1

Genes (65): GNG2, MRPL33, PSMA3, YBX1, SLC40A1, RPL41, MOB4, SKP1, VAMP4, CRIPT, RHEB, DCTN5, CETN3, INO80C, DCK, LARP7, ABCC5, RBX1, PTP4A2, C18orf32, COX19, IFT25, PFDN5, SMIM20, EAF2, TBPL1, SLC25A53, GTF2B, TNFAIP6, C7orf25, FYTTD1, PAIP2, PSMD10, YIPF5, UBL5, POLR2K, MDP1, CGRRF1, MED21, UQCR11, ASB3, COQ10B, MGAT1, SARAF, RCHY1, CLK1, CDKN2C, DNAJA2, NOAZFP, ABRACL, SRP19, PCMTD1, GABARAPL2, RPL21, MFAP1, RWDD1, TPT1, TEX30, PMAIP1, AIM2, MRPL50, DNAJB9, CCDC32, MED16, ATP5F1E
Column: 15010_2024_2318_MOESM1_ESM.docx-2-Gene_2

Genes (9): DTWD2, BCLAF3, SORBS1, ELF3, CFAP126, SH3GL3, GALNT15, TELO2, KREMEN1
Column: 15010_2024_2318_MOESM1_ESM.docx-3-Yellow

Genes (10): SERPINC1, PCGF6, DAAM2, CRB3, P4HTM, LBX2, FCSK, TOX, PDCD1, EPHX4
Column: 15010_2024_2318_MOESM1_ESM.docx-3-Magenta

Paper: PMC11825563
